Paper: PMC11881609
Source: Rummagene, which extracts columns of genes from supplementary tables. Genes are given as human symbols even where the study used another organism, and not in the table's order.

Column: ALZ-21-e70050-s004.xlsx-supplementary_table_3-Supplementary_Table_3_The_table_list_the_523_miRNA-target_genes_associate_with_the_fourteen_miRNAs_identified_in_the_study
Genes (523): ABL1, ACTR10, ACTR1B, ADCY1, ADCY6, ADCY9, ADRM1, AKT1, AKT2, AKT3, ALS2, AMBRA1, AMFR, ANAPC13, ANAPC4, ANAPC5, ANAPC7, APAF1, APC, APP, ATF4, ATF6, ATF6B, ATG13, ATG3, ATM, ATP2A2, ATP5F1B, ATP5F1C, ATP5F1E, ATP5MC1, ATP5MC2, ATP5MC3, ATP5PO, ATXN1, ATXN1L, ATXN2L, ATXN3, AXIN2, BAG2, BAK1, BAX, BCL2, BECN1, BID, BIRC2, BIRC3, BIRC6, BRAF, BTRC, BUB1, BUB3, CALM1, CALM2, CALM3, CALR, CAMK2A, CAMK2D, CANX, CAPN1, CAPN2, CARM1, CASP3, CASP7, CASP8, CAT, CBL, CBLB, CCNA2, CCNB1, CCND1, CCND2, CCND3, CCNE1, CCNE2, CCR3, CCR5, CD200R1, CDC14A, CDC14B, CDC23, CDC25A, CDC25B, CDC27, CDC34, CDC7, CDK1, CDK2, CDK4, CDK5R1, CDK6, CDKN1A, CDKN1B, CDKN2D, CHEK1, CHMP2B, CHRM1, CHRM3, CHUK, CKAP4, COX6A1, COX7A2L, COX8A, CREB1, CREBBP, CSF1, CSNK1A1, CSNK1E, CSNK2A1, CTNNB1, CUL1, CUL2, CUL4A, CUL4B, CUL5, CYC1, CYCS, DAD1, DBF4, DCTN1, DCTN2, DCTN4, DCTN5, DCTN6, DDB1, DDOST, DERL1, DKK1, DLL1, DNAH1, DNAH14, DNAJA1, DNAJA2, DNAJB1, DNAJB11, DNAJC1, DNAJC10, DNAJC5, DNAL1, DUSP1, DVL3, E2F1, E2F2, E2F3, E2F4, E2F5, EDEM1, EDEM2, EDEM3, EGFR, EIF2AK1, EIF2AK2, EIF2AK4, EIF2S1, ELOC, EP300, ERBB2, ERLEC1, ERO1A, ESPL1, ESR1, FAS, FBXO6, FBXW11, FBXW7, FGF2, FOS, FRAT2, FZD2, FZD3, FZD4, FZD5, FZD6, FZD8, GABARAP, GABARAPL1, GNAI1, GNAI2, GNAI3, GNAQ, GNAS, GNB1, GNB2, GNG10, GNG12, GNG2, GNG5, GPR37, GPX7, GRB2, GRIA2, GRIA4, GRIN2A, GRIN2B, GRM5, GSK3B, HBEGF, HDAC1, HDAC2, HERC1, HERC3, HERC4, HERPUD1, HIF1A, HSP90AA1, HSP90AB1, HSP90B1, HSPA1B, HSPA2, HSPA4L, HSPA5, HSPA8, HSPH1, HTT, HUWE1, IFNAR1, IFNAR2, IGF1, IGF1R, IKBKB, IL6ST, IRF3, ITCH, ITPR1, ITPR2, JAG1, JAK1, JUN, KIF5A, KIF5B, KIF5C, KLC1, KLHL9, KRAS, LMAN1, LRP6, LRRK2, MAD2L1, MAN1A1, MAN1A2, MAP2K1, MAP2K3, MAP2K4, MAP3K1, MAP3K5, MAPK1, MAPK10, MAPK14, MAPK3, MAPK8, MAPK9, MAPT, MARCHF6, MBTPS2, MCM3, MCM4, MCM6, MCM7, MDM2, MED1, MFN1, MFN2, MGRN1, MICA, MICB, MID1, MMP2, MT-ATP6, MT-ATP8, MT-CO1, MT-CO3, MT-CYB, MT-ND2, MT-ND3, MT-ND4, MT-ND4L, MT-ND5, MTOR, MYC, NCOA3, NCOR1, NDUFA3, NDUFA9, NDUFB2, NDUFB4, NDUFB5, NDUFC2, NDUFS1, NDUFS2, NDUFS3, NDUFS4, NDUFV1, NDUFV3, NEDD4, NEDD4L, NEFL, NEFM, NFATC3, NFE2L2, NFKBIA, NGLY1, NOTCH1, NOTCH2, NOTCH3, NPLOC4, NRAS, NRBF2, ORC2, ORC5, OS9, PCNA, PDGFB, PDIA3, PDIA4, PDIA6, PIAS1, PIAS2, PIAS4, PIK3C3, PIK3CA, PIK3CB, PIK3R1, PIK3R2, PIK3R3, PIK3R4, PIK3R5, PINK1, PLAA, PLCB1, PLCB3, PLCB4, PLCG1, PML, PPID, PPIF, PPIL2, PPP3CA, PPP3R1, PREB, PREX1, PRKACA, PRKACB, PRKCB, PRKCSH, PRKDC, PRNP, PRPF19, PSMA1, PSMA2, PSMA3, PSMA4, PSMA6, PSMB2, PSMB3, PSMC2, PSMC4, PSMC6, PSMD11, PSMD12, PSMD14, PSMD6, PSMD7, PTGS2, PTK2, RAB1A, RAB5A, RAC1, RAD21, RAD23B, RAF1, RB1, RB1CC1, RBL1, RBL2, RBX1, RCAN1, RCHY1, RELA, RHOBTB1, RPN1, RPN2, RPS27A, RPS6KB1, RPS6KB2, RYR2, SAR1A, SAR1B, SEC13, SEC23A, SEC23B, SEC24A, SEC24B, SEC24C, SEC24D, SEC31A, SEC61A1, SEC61A2, SEC62, SEC63, SEL1L, SELENOS, SEPTIN5, SHC1, SIAH1, SIGMAR1, SIL1, SKP2, SLC18A2, SLC25A5, SLC25A6, SMAD2, SMAD4, SMC1A, SMC3, SMCR8, SMURF1, SMURF2, SNCA, SOCS1, SOCS3, SOS1, SP1, SPTBN2, SQSTM1, SSR1, STAT2, STAT3, STT3A, STT3B, SVIP, TARDBP, TBK1, TCF7L2, TFDP1, TGFB2, TNFRSF1A, TP53, TRAF3, TRAM1, TRAP1, TRIM32, TRIM37, TRIP12, TTK, TUBA1A, TUBA1C, TUBA4A, TUBB, TUBB2A, TUBB4A, TUBB4B, TUSC3, TXN, TXN2, TYK2, UBA1, UBA52, UBA6, UBB, UBC, UBE2A, UBE2B, UBE2D1, UBE2D2, UBE2D3, UBE2F, UBE2G1, UBE2G2, UBE2I, UBE2J1, UBE2K, UBE2O, UBE2Q1, UBE2Q2, UBE2QL1, UBE2R2, UBE2W, UBE2Z, UBE3A, UBE3B, UBE3C, UBE4A, UBE4B, UBOX5, UBQLN1, UBQLN2, UBR5, UBXN2A, UBXN4, UBXN8, UCHL1, ULK1, UQCR10, UQCRB, UQCRC2, UQCRH, UQCRQ, VAPB, VCP, VDAC1, VDAC3, VEGFA, VHL, WDR41, WEE1, WFS1, WIPI1, WIPI2, WNT3, WNT3A, WNT5A, WNT9A, XBP1, XIAP, YOD1, YWHAB, YWHAE, YWHAG, YWHAH, YWHAQ, YWHAZ, ZFP36, ZFYVE1
